Paper: PMC9851867
Source: Rummagene, which extracts columns of genes from supplementary tables. Genes are given as human symbols even where the study used another organism, and not in the table's order.

Column: mmc1.docx-0-Gene
Caption: Multimedia component 1
Genes (9): ASCL1, GAPDH, MAP2, NEFH, NEFM, NES, PKM, PTBP1, RBM4
